Paper: PMC3644282 (part 5 of 13)
Gene lists read by software from the paper's tables and supplementary files (Rummagene). Names were converted to human gene symbols, whatever the organism studied; row order is not kept.

Column: 1471-2164-14-110-S3.xls-Contextual_Gene_Set_Ref_Can-Unnamed_109
Caption: to immune systems, as the 10 most statistically significant annotations are listed in Table **3**  Additional file 3supplementary_data.xls, 3406K  Click here for file
Genes (74): ABCA13, ADAMTSL4, AKAP4, ALOX15B, AMELX, ANKRD13A, ANXA4, ARMCX1, BRI3, C1orf21, CAP1, CELF4, COL27A1, COL8A2, COX7A2L, DDA1, EIF1AX, EXO1, FAM199X, FTO, GALK1, GGNBP2, GIP, GMNN, GOLGA5, GSPT2, GYS1, H4C2, HPD, INHA, IRAG1, ITPRIP, KDM1A, KRT6C, KRT7, LCE3E, MAGEB1, MAPK8, MIB1, NAPRT, NDRG3, NLRC5, NOLC1, NUCKS1, OGDH, PDZD2, PJA1, PLA2G4A, PLEKHM1, POFUT3, PRDM14, PTPN6, RAB28, RARG, RNPEP, ROS1, RP1L1, RTN4IP1, SART3, SCN7A, SERPIND1, SH3PXD2A, SHOC2, SLC25A6, SPOP, SSX2IP, TMEM26, TOR2A, TRIM13, TRIM36, TWIST1, VDAC1, XCR1, ZFAND6

Column: 1471-2164-14-110-S3.xls-Contextual_Gene_Set_Ref_Can-Unnamed_110
Caption: to immune systems, as the 10 most statistically significant annotations are listed in Table **3**  Additional file 3supplementary_data.xls, 3406K  Click here for file
Genes (73): AKAP4, ARHGEF6, ARIH2, ASB16, ASL, BAZ1B, BECN1, BPIFA2, CASKIN2, CCDC13, CHRDL1, CHST12, CRTC3, DAB1, ENO1, ERCC2, FAM162B, FOXP2, GABPA, GGTLC1, GNAI1, GPR4, GREM1, HR, HSD17B1, KIF11, KLF1, LMAN1L, LMLN, MCTS1, MGAT1, NANS, NCF4, NICN1, NIPSNAP1, NSMF, NSUN2, OGG1, OR2G3, OR2J3, PAMR1, PDE6A, PFDN2, PHYHIP, PIBF1, PLXNA2, POLR3E, PSMB3, RALGPS1, RASL12, RCN3, RFK, RMDN1, RPS20, SEC62, SERPINA4, SH3BGRL, SLC4A7, SLC7A9, SPIRE2, SPNS1, SQSTM1, SRGAP3, STK3, SYNGR3, TCF7, TEX13B, TPM3, TSPAN5, VRTN, WFIKKN2, ZNF112, ZNF329

Column: 1471-2164-14-110-S3.xls-Contextual_Gene_Set_Ref_Can-Unnamed_111
Caption: to immune systems, as the 10 most statistically significant annotations are listed in Table **3**  Additional file 3supplementary_data.xls, 3406K  Click here for file
Genes (71): AAMP, AAR2, ACTL7A, AGTPBP1, AK7, ALDH18A1, ARHGAP11A, ARHGEF6, ARTN, ATP6V0C, B3GAT1, BNIP3, BTAF1, C1QC, CACNA1B, CD96, CERCAM, CLEC5A, DLL1, DTWD1, DUX1, EMP3, EXO1, GLIPR2, GPR88, HCFC1, HMGN5, IL24, JPH1, KCNJ1, KIF11, KIZ, KNTC1, LAMTOR5, LEPR, MARK4, MED21, MGST1, NASP, NCF4, NRG1, PAFAH1B3, PCNX2, PDE1A, PDK2, PDXP, PNMA3, POLE4, PRSS27, ROR2, SCN10A, SF3A2, SLC6A15, SLITRK4, SMPD2, SNAP23, STARD5, STK17A, SYNPO, SYT8, TAX1BP3, TCF7L2, TCIRG1, TFG, TOR1B, TTC16, UTP6, ZFYVE19, ZNF141, ZNF550, ZNF654

Column: 1471-2164-14-110-S3.xls-Contextual_Gene_Set_Ref_Can-Unnamed_112
Caption: to immune systems, as the 10 most statistically significant annotations are listed in Table **3**  Additional file 3supplementary_data.xls, 3406K  Click here for file
Genes (62): AMIGO3, ANK1, ANKRD7, AP1B1, ARHGAP11A, ATP5MC3, ATP6V0C, AXL, C19orf18, CAMK1, CBLL2, CENPE, CFAP53, CHPF, CREB3L2, CRYZ, CSF1, CYP2E1, DNAJC9, DYRK1A, ELL, EPS8L2, FANCL, FAS, FBXO7, FLNA, FNTB, FOXO1, FZD8, GAL, GALR1, GMPPA, HERC1, HSPA14, IRF7, KAZALD1, MOG, MTDH, NECTIN3, NXPE1, OR4C46, PARG, PHKG1, PLA2G4A, PLEKHA5, PLXNC1, RASAL2, RB1CC1, RCAN2, RNF11, RPGRIP1, SEMA6D, SHROOM3, SLC14A2, SLC32A1, SLC4A4, SMAD1, TEX13B, TMEM165, VCPKMT, WDR36, ZNF3

Column: 1471-2164-14-110-S3.xls-Contextual_Gene_Set_Ref_Can-Unnamed_113
Caption: to immune systems, as the 10 most statistically significant annotations are listed in Table **3**  Additional file 3supplementary_data.xls, 3406K  Click here for file
Genes (63): ABCA8, ABHD12, ADSS1, ANKRD13A, ARID4B, ATF6B, ATP5F1D, BANP, BPTF, BTAF1, CABP1, CCDC102B, CENPE, CLDN18, CRYGD, DCAF8, DHRS7, DLST, DNAJB4, EXO1, FAM161B, FAM199X, FHL1, FHOD3, FYCO1, GHSR, GRM8, HERC1, HOXC8, HS6ST2, HSD17B12, HSD17B3, HSPA13, LRPPRC, MGAT3, MYO1C, NACA, NDUFA9, OLAH, PLEKHO2, PRMT6, PRRX1, RBM15, RGSL1, RHOH, RPS26, RTRAF, SLC25A16, SLC49A4, SMPD3, SOCS5, SOS1, SPAAR, SPMIP5, STEAP2, STUB1, SYNJ2, TEAD4, TOR2A, VAPB, VBP1, WDR82, ZZZ3

Column: 1471-2164-14-110-S3.xls-Contextual_Gene_Set_Ref_Can-Unnamed_114
Caption: to immune systems, as the 10 most statistically significant annotations are listed in Table **3**  Additional file 3supplementary_data.xls, 3406K  Click here for file
Genes (65): ALKBH1, ANKLE2, APH1B, ARL11, ATAD3A, BOP1, BORCS7, CAPN3, CD81, COL4A4, CYP21A2, CYP26B1, DCTN2, DTWD1, ELAC1, EXO1, FKRP, G3BP2, GADD45A, GGTLC1, GIP, GLP2R, GSTM4, H2AC7, HCLS1, HIGD1A, KCNJ8, KDM5B, LRRC8A, LTV1, MAPK8, MAS1, MC3R, MLLT6, MTSS1, NANOG, NNT, PADI1, PARP12, PLEKHA6, PRICKLE1, PRKX, PTPN13, RAB9B, RAD51B, RALGPS2, RPS19, SERPINI1, SLC9D1, SPIN2B, STIP1, STRADA, SYCP1, TAF15, TEX10, TLX1, TMEM59L, TMPRSS11D, TRIM14, TTC16, TULP4, UMOD, USP19, VEGFA, YTHDF3

Column: 1471-2164-14-110-S3.xls-Contextual_Gene_Set_Ref_Can-Unnamed_115
Caption: to immune systems, as the 10 most statistically significant annotations are listed in Table **3**  Additional file 3supplementary_data.xls, 3406K  Click here for file
Genes (66): ADAM30, AFP, AMOT, AOX1, BRD3, CDH22, CIAO2B, CLCA4, DDX4, ELMOD3, EXO1, FBXO27, FECH, GET1, GNG8, GON7, H1-1, HLA-F, IFNA8, IRF2BP2, KCNA3, KCND2, KCTD10, KCTD8, LRRK2, MAG, MAGEA3, MAP3K6, MT-ND4, NEK8, NRBP2, NRP2, OR4C46, P3H1, PAK1IP1, PCDH17, PDIA3, PES1, PIK3CB, PLA2G4A, PLCD4, PLEKHA4, PPIB, PPP4R4, RACK1, RGS20, RNF146, RPS27A, RSAD1, RUVBL1, SLC9D1, SPIRE2, SREK1, TCERG1, TCF7, TGOLN2, TMEM234, TSPAN32, TUBA4A, UBTD1, UQCC1, USF2, USH1C, USP32, ZNF365, ZSCAN21

Column: 1471-2164-14-110-S3.xls-Contextual_Gene_Set_Ref_Can-Unnamed_116
Caption: to immune systems, as the 10 most statistically significant annotations are listed in Table **3**  Additional file 3supplementary_data.xls, 3406K  Click here for file
Genes (68): ABCB8, ACE, ADAMTS15, ADPRH, ANKRD18B, ARHGAP8, ARL5A, BBX, CCR4, CEND1, CERT1, CGREF1, CHST11, DCK, DGKB, DTWD1, DUX1, DYNLT1, DYRK2, EAF1, EGLN1, EMCN, FGL2, FYTTD1, GALNT8, GDF9, GPR32, GRM8, H3-3B, HBS1L, HLA-C, HSPA14, HTATIP2, KAT8, KMT2A, LIX1L, LMX1A, MAGEA3, MC3R, NR5A2, OAZ3, PHACTR4, PISD, PLAGL1, PLEKHA8, PRICKLE3, PTGS2, RBBP6, REEP2, RHCG, RNF24, RPRD1A, SIAH1, SIRPB2, SLC17A9, SLC26A4, SMC6, STEAP4, TMEM243, TPT1, UGT2B11, VKORC1, WNK2, ZBTB3, ZMIZ1, ZNF140, ZNF560, ZNF711

Column: 1471-2164-14-110-S3.xls-Contextual_Gene_Set_Ref_Can-Unnamed_117
Caption: to immune systems, as the 10 most statistically significant annotations are listed in Table **3**  Additional file 3supplementary_data.xls, 3406K  Click here for file
Genes (66): ADAM23, AMOT, ATF6B, BANK1, BMP3, BPI, C11orf21, CACNB3, CCL16, CHRNA10, CMTM1, CUBN, CUL5, DEF6, DNAAF2, DSTN, EME1, FAM162B, FGF10, FOXB1, FOXP3, GALR1, GMFG, GOPC, GREM2, GRHPR, GRIN1, GRWD1, GSTM2, HCN3, ICAM1, ICE2, IL1A, KATNA1, KCTD10, LRG1, NMB, NR0B2, NUAK1, NXPE1, OR13C5, OR4B1, PLXNB3, PMEPA1, POMZP3, PPIL1, PPIL6, PTPN11, RASGEF1B, RDX, SERPINI1, SETD4, SHMT2, SHPK, SLC14A2, ST3GAL6, SYT6, TMEM25, TNFRSF1A, TRA2B, TRIM23, TRIM3, TRPV1, UBE2L3, ZP2, ZSCAN2

Column: 1471-2164-14-110-S3.xls-Contextual_Gene_Set_Ref_Can-Unnamed_118
Caption: to immune systems, as the 10 most statistically significant annotations are listed in Table **3**  Additional file 3supplementary_data.xls, 3406K  Click here for file
Genes (70): AP3S1, ATG7, ATP8B3, BANF1, CAT, CBY2, CCL21, CDC42BPA, CDC42BPB, CDIP1, CDK19, CDK2AP1, DBI, DPPA2, EIF5B, FAIM2, FAM184A, GABARAPL1, GPD1, GPR151, GPR61, HACD1, HEBP1, HTRA4, IFT74, IKZF2, IL38, ILKAP, LAMA1, LILRB3, MAFG, MAS1, MC4R, MOB3A, MORN4, MTBP, PARP15, PI4K2B, PLEKHA6, PMS1, POLR2A, POU5F1, PRDX3, PRKCSH, PTCD2, PXK, RAD51, RCN1, RFPL2, RHOH, RNF135, RTF2, RTN4, SCAMP5, SEMA4D, SGSM2, SIT1, SLC16A2, SLC2A8, SNAP25, SNRPD1, SREBF2, SREK1, SVEP1, TAGAP, TERF1, TRMT2A, WDR47, ZC3H4, ZNF510

Column: 1471-2164-14-110-S3.xls-Contextual_Gene_Set_Ref_Can-Unnamed_119
Caption: to immune systems, as the 10 most statistically significant annotations are listed in Table **3**  Additional file 3supplementary_data.xls, 3406K  Click here for file
Genes (65): ACVRL1, ADK, BCL7A, C20orf96, CACNA1B, CDS2, CERT1, CHCHD1, CMTM7, COL2A1, CSGALNACT2, DNAJC14, DNTT, DTWD1, EPAS1, EPB41L2, FANCB, FBXO5, FCAR, FXYD5, GMPS, GPR17, GSPT2, HHEX, HMGB1, HS3ST3A1, INIP, KCNH5, KNTC1, KRT3, LACTB, LGALS3BP, LMO2, MYOZ3, NEDD4L, NF2, NFKBIL1, NME4, NUAK1, OR3A1, OR4B1, OR51L1, PES1, PHF14, PITPNC1, PLCD1, PLCG2, POLG2, PPP2R1A, PSEN2, RCN3, RPL36A, SDHC, SELENOI, SLC6A2, SMR3A, SYMPK, TIMM8A, TIMP2, TMEM14B, TPX2, TRIM2, ZAR1, ZKSCAN8, ZPBP2

Column: 1471-2164-14-110-S3.xls-Contextual_Gene_Set_Ref_Can-Unnamed_120
Caption: to immune systems, as the 10 most statistically significant annotations are listed in Table **3**  Additional file 3supplementary_data.xls, 3406K  Click here for file
Genes (67): ANAPC16, ARHGAP33, CEACAM8, CFP, CLEC7A, CLK1, CNTN5, COBLL1, COMMD4, CYP4F3, EML1, FBXO24, GPATCH4, GRIA3, GRIN3A, GSKIP, HDAC11, HDGF, HIPK2, HPS1, HSD17B11, IFIT3, KCNH1, KCNMB3, KLK2, LTBP4, MBD1, MCAT, MDH2, MON1B, MS4A1, MT-ND3, NDUFS6, OR6Y1, PARG, PCNX4, PDE4D, PGLYRP2, PHTF1, PLEK2, PMS1, PNPT1, POU4F3, PSG11, PTGER4, RGS14, RHOH, RPS6KA2, SACS, SCARA3, SLC35G2, SMIM11, SPATA25, SPINK6, SPTLC3, STARD3NL, STX1A, TFAP2A, THAP7, TP73, TXN, UCMA, USP28, ZMYND15, ZNF512, ZNG1B, ZP4

Column: 1471-2164-14-110-S3.xls-Contextual_Gene_Set_Ref_Can-Unnamed_121
Caption: to immune systems, as the 10 most statistically significant annotations are listed in Table **3**  Additional file 3supplementary_data.xls, 3406K  Click here for file
Genes (62): ATXN2L, AZU1, BCL2L10, CDH26, CDYL2, CETN1, CIRBP, CLK3, DLX3, ELAVL1, EXO1, FIGN, FRMD1, FSIP1, GABARAPL2, GET1, GUCA1B, H1-5, HLA-DMA, ICE2, IER2, IFNA21, IKZF1, KCTD9, LCN12, MAT2A, MCC, MGAT5, MORN4, MRS2, MYL10, NIPSNAP3A, PANX3, PCDH18, PDE9A, PDLIM2, PITX3, PSMC6, PSME1, RAB3A, RAPGEF2, RASGRP2, RASGRP4, RHOU, RNF112, RNF25, RPS4X, SEMA4C, SHQ1, SI, SPCS1, TCP10L, TFIP11, TNP1, TP73, UBE2E3, UNKL, WFIKKN2, ZBTB44, ZDHHC2, ZGPAT, ZNF365

Column: 1471-2164-14-110-S3.xls-Contextual_Gene_Set_Ref_Can-Unnamed_122
Caption: to immune systems, as the 10 most statistically significant annotations are listed in Table **3**  Additional file 3supplementary_data.xls, 3406K  Click here for file
Genes (72): ANKRD23, APPL2, ARSL, AVPI1, BMP2K, C14orf93, CD6, CD8B, CHML, CHRNA1, CLEC14A, COMMD4, CTDSPL2, CWF19L1, DCANP1, DOK4, FOXP4, GANAB, GCLM, GK2, GLDC, GOLGA6A, GRIP2, GRSF1, HIPK2, HOXC8, HTRA4, IL24, IRF2BP1, KCNG4, KIAA0408, LAD1, MMP23B, MTDH, MTG1, N4BP2, NELFE, NGFR, NKRF, NRIP1, OPN1MW, OR9A4, PCDHB13, PLA2G4A, POGZ, PRKG2, PSME1, RAB6B, RCC1L, RPL36A, RTRAF, SH2D1B, SIX4, SLC41A3, SP2, SRF, SYT8, TAF11, TIE1, TLE4, TMEM45A, TRH, TRPA1, TUSC3, TYRO3, UBP1, UNC50, YBX1, ZDHHC15, ZNF287, ZNF367, ZNF99

Column: 1471-2164-14-110-S3.xls-Contextual_Gene_Set_Ref_Can-Unnamed_123
Caption: to immune systems, as the 10 most statistically significant annotations are listed in Table **3**  Additional file 3supplementary_data.xls, 3406K  Click here for file
Genes (59): A4GALT, APOOL, BBOX1, BMPR1B, CAPG, CASC3, CCAR1, CELF5, CFL1, CYP4Z1, DNAI7, DRD5, ELAVL1, F2RL2, GNAI1, GNAS, GRIN3A, GSTO1, GTF3C3, HEYL, HOXD10, INPP5A, JAK1, KCNJ2, KDM3B, KLRF1, KRT85, LBP, LBX2, MAGEA3, MOB3B, MTNAP1, MTSS1, NSMCE1, NUDT15, PAX6, PFDN4, PLB1, PPIL6, PSMD14, RAB2A, RAPGEF1, RNF38, RPL10L, SAP30L, SEMG2, SFXN1, SLC1A3, SLC43A3, SLC66A1, SNUPN, SOX5, SPOUT1, SSR1, THAP8, TMIGD1, XPR1, YBX1, ZNF614

Column: 1471-2164-14-110-S3.xls-Contextual_Gene_Set_Ref_Can-Unnamed_124
Caption: to immune systems, as the 10 most statistically significant annotations are listed in Table **3**  Additional file 3supplementary_data.xls, 3406K  Click here for file
Genes (55): ADAM2, ADAM32, AHCY, ANXA7, AZGP1, BCL7A, CA5A, CARTPT, CCNB3, CDK4, DEXI, DNALI1, EP400, EXO1, FAM120A, FANCA, FLT3LG, FUCA1, GATA3, GLO1, HNRNPM, HOXA11, HS6ST2, INSIG1, IPCEF1, LCE3E, LSM4, MAP4K4, MT1A, MTDH, OPHN1, OR11A1, OR13C9, PAX2, PI4KB, PRKCA, PSMD6, PTPRF, PTPRM, RAB26, RPL5, SIGLEC10, SLC10A1, SLC39A10, SLC44A2, SLC5A2, SNUPN, SPOCK1, SSH2, SUMO3, SUN3, TP53, TREX1, TSFM, TUBA4A

Column: 1471-2164-14-110-S3.xls-Contextual_Gene_Set_Ref_Can-Unnamed_125
Caption: to immune systems, as the 10 most statistically significant annotations are listed in Table **3**  Additional file 3supplementary_data.xls, 3406K  Click here for file
Genes (61): A4GALT, ADAMTS14, ADSS2, AKAP4, ARL11, ASTL, ATP4B, CD79A, CDC42EP1, CDCP1, CDR2L, CHST5, CPNE2, CTNS, DHRS4, DTYMK, FSHR, GATA3, GPR45, GZMB, HPGD, HSBP1, ITPA, KCNH3, LSM6, LY75, MAPK10, MAPRE3, MMP2, MTERF1, MYL10, NCBP1, NGEF, NLRC5, NRGN, OR4C6, ORMDL2, OSGEPL1, PDGFA, PHF11, PIGK, RAB5C, RASAL2, RNF6, RSL24D1, SCARF2, SELENON, SERPINA4, SLC1A4, SMIM3, SRSF7, ST3GAL6, SULT1B1, TCEAL4, VARS2, VAV1, XAGE5, XK, ZNF594, ZNF618, ZNF654

Column: 1471-2164-14-110-S3.xls-Contextual_Gene_Set_Ref_Can-Unnamed_126
Caption: to immune systems, as the 10 most statistically significant annotations are listed in Table **3**  Additional file 3supplementary_data.xls, 3406K  Click here for file
Genes (65): AASDH, ABHD12, AKIP1, AMOT, ANXA5, AP4S1, APEX1, APLP2, ARX, ATP13A4, ATP13A5, B3GNT7, CBLB, CBR1, CDK2AP2, CDKN2D, CGGBP1, CHFR, COBLL1, CRY2, DMRT1, DTWD1, EDC4, FARSA, FOXF2, GALR1, GET1, GK2, GLI2, GRHPR, GRK1, H3C14, HIPK1, HOXB5, HSPA13, IDH2, IFNAR2, ING2, KAT5, KLHL36, LPA, LZTS1, MINPP1, MLKL, NEXN, OR10H2, PAQR8, PMCH, PPIL1, PRPF4, PYDC1, SLC34A3, SLC51A, SNX19, SRSF3, SRSF6, SUMO3, TMC3, TRIB1, UCN2, USP4, ZC2HC1C, ZNF268, ZNF582, ZNRF3

Column: 1471-2164-14-110-S3.xls-Contextual_Gene_Set_Ref_Can-Unnamed_127
Caption: to immune systems, as the 10 most statistically significant annotations are listed in Table **3**  Additional file 3supplementary_data.xls, 3406K  Click here for file
Genes (60): AASDHPPT, ACADS, AKAP14, B4GALT6, C2CD5, CARHSP1, CDH10, COXFA4, CRIM1, CRYBA1, CYP51A1, DCAF10, DNMT3A, DUSP4, ECI1, EXTL3, F2RL2, FAM107B, FERMT2, GPM6B, GUCD1, HACD2, HINT1, LDB1, LHX9, LMBR1, MASP2, MS4A12, MUS81, NKAPL, NSMF, NTRK2, OTOP1, PAN2, PRDM7, PRKCA, RANGAP1, RGS12, RPL27, SARDH, SERPINB13, SLC16A11, SOX5, SPATA25, SPATA7, SRPK1, STRN, STX7, THBS4, TNNI3K, TNR, TPRKB, TRIM40, TSPAN17, TXK, TXNDC9, UPK2, WDR53, ZNF223, ZNF268

Column: 1471-2164-14-110-S3.xls-Contextual_Gene_Set_Ref_Can-Unnamed_128
Caption: to immune systems, as the 10 most statistically significant annotations are listed in Table **3**  Additional file 3supplementary_data.xls, 3406K  Click here for file
Genes (58): AASDHPPT, ACP6, ACVR1C, ADPRS, AGFG2, AP3S2, ARID4B, ATP13A4, ATP5PF, ATP6V0D2, ATXN2L, BAIAP2, BBC3, BPNT1, CCL16, CENPQ, CLEC2A, COG4, CTR9, DCP1A, DDI2, DDX25, EGLN2, EP400, EPHA3, FABP2, FOCAD, FRAS1, GBA1, HBD, HSPB3, IDS, IFITM2, ITGB1BP2, KCNH3, KCNIP3, MAGED1, MAP3K11, MED18, NT5DC1, NUP50, OR5B2, P2RX6, PIGV, PKHD1, PSPH, PTCHD1, SCO2, SERP1, SLAMF7, SLC22A8, SLC26A3, SLC26A8, SLU7, SPRR3, TLNRD1, TLX2, TOB1

Column: 1471-2164-14-110-S3.xls-Contextual_Gene_Set_Ref_Can-Unnamed_129
Caption: to immune systems, as the 10 most statistically significant annotations are listed in Table **3**  Additional file 3supplementary_data.xls, 3406K  Click here for file
Genes (62): ATF7IP2, ATRX, BARD1, BCAS1, CARD9, CD40LG, CDC45, CLOCK, CRTC3, CTRL, DNM1, DTWD1, ERLEC1, EXO1, FBXO24, FDX1, FOXF1, GPX4, GTPBP1, HID1, IL25, INSL4, IRF7, KDM3B, KLF11, MAGEA3, MAGEB1, MAPK8, MAT2B, MICALL2, MTDH, NUDT5, OR4F15, PACS1, PEX19, POLE4, PPBP, PPP3CA, PTH, RASGEF1B, RFX2, RPL10A, RTBDN, SDCBP, SDK2, SEZ6L2, SGMS1, SLA2, SLC39A10, SPATA25, SRSF3, STARD6, STRN, SUCLA2, TBX5, TIE1, TIMM9, TVP23B, ZNF136, ZNF235, ZNF514, ZNF548

Column: 1471-2164-14-110-S3.xls-Contextual_Gene_Set_Ref_Can-Unnamed_130
Caption: to immune systems, as the 10 most statistically significant annotations are listed in Table **3**  Additional file 3supplementary_data.xls, 3406K  Click here for file
Genes (62): ACOT4, ALDH3B2, ANGPT4, ANKRD29, ARFIP2, BPTF, BTBD16, CDC123, CRLS1, EFNB2, EIF5, EMID1, FBXO2, FBXO46, FRMD4B, GBA1, GGA1, GPR62, GSTA4, HBP1, IDH1, IFNA4, IL25, ITPKB, LRRC19, MAGED1, MECOM, MT-ND4, NBPF14, NFKBIE, NLRP2, NME4, NRAS, NSMF, NTAN1, PADI1, PANK2, PGA5, PLA2G2A, PLCG2, PPARA, PPM1F, PRKDC, PTRH1, RDH8, RGP1, RHOH, SCIN, SCN2B, SLC16A2, SMURF2, SSPN, STBD1, SYP, TCF7, TENT5A, TOR2A, TSPO, USP17L2, VDAC3, ZFYVE9, ZNF71

Column: 1471-2164-14-110-S3.xls-Contextual_Gene_Set_Ref_Can-Unnamed_131
Caption: to immune systems, as the 10 most statistically significant annotations are listed in Table **3**  Additional file 3supplementary_data.xls, 3406K  Click here for file
Genes (57): AMACR, ANKRD18B, AQP7, AQR, ARC, BST1, CDC45, CHDH, DCPS, DYNC1I1, FPR1, HDAC9, HOXA4, IQGAP2, ITGB1BP1, KCNT1, KLHL7, KLRB1, KRTAP4-12, LARP4B, LDLRAP1, MAGED1, MAPK8, METTL27, MRPS21, MTERF3, MYLIP, OR6K3, ORMDL2, OXER1, PCDHB9, PDXK, PFKFB3, PNMA1, POLE4, PPP1R9A, PRKCI, PSMA8, RAB5C, RBM25, RHOH, RNASET2, RPS28, SCN5A, SCO2, SLC26A8, SLC35F2, SLC39A10, SNAPC2, SRSF1, TLX1, TMEM42, TRH, TRIM2, UNC50, WDR87, ZIC3

Column: 1471-2164-14-110-S3.xls-Contextual_Gene_Set_Ref_Can-Unnamed_132
Caption: to immune systems, as the 10 most statistically significant annotations are listed in Table **3**  Additional file 3supplementary_data.xls, 3406K  Click here for file
Genes (59): CACNA1S, CAPRIN2, CDH23, CDH6, CEACAM7, CHST2, CLDN22, CNNM1, COX6C, CSN3, CTDSPL, CXXC5, DDX41, ECHS1, FLT3LG, GPM6A, GPR83, GRN, HDAC11, HOXC6, IQSEC1, KCNN1, KNTC1, KRR1, KRT25, MPLKIP, MSL3, NFYB, NMUR2, NR5A1, NRAS, PAK1, PARG, PIGH, PPP4R2, PTPN1, RAB4B, RDH11, SCAMP1, SDR39U1, SELP, SGCD, SHMT1, SMC1B, SRSF9, STAC2, SUSD6, TAS2R13, TEAD4, THRB, TOR2A, TRAT1, TSHZ3, UCK2, USP33, USP34, UXS1, WFS1, WNT4

Column: 1471-2164-14-110-S3.xls-Contextual_Gene_Set_Ref_Can-Unnamed_133
Caption: to immune systems, as the 10 most statistically significant annotations are listed in Table **3**  Additional file 3supplementary_data.xls, 3406K  Click here for file
Genes (62): ARL5B, ASPA, BTBD7, C5AR1, CACNA1C, CCDC3, CDK9, CLPP, ECI2, EID1, EMILIN3, EXO1, FBP2, FGF1, FIG4, FIP1L1, GALNT16, GET1, GOT1, GP6, GPHA2, GPR84, GPS2, GRK3, HAS1, HOXC6, ITGA8, ITGAX, LRP5, MBNL3, MED23, MELTF, MOGAT2, MSH3, NEUROG1, NGFR, NT5E, OR13C9, PHF3, PIGQ, POLDIP3, PRICKLE1, PRKAB2, PRPS1, PRUNE2, PSMB7, RANBP9, RFC1, RGS13, RPL7, RTN3, SLC22A16, SLC26A8, SLC35B4, SLC9D1, SUZ12, TMC6, TOPORS, TRIM15, VNN1, ZNF385D, ZNF608

Column: 1471-2164-14-110-S3.xls-Contextual_Gene_Set_Ref_Can-Unnamed_134
Caption: to immune systems, as the 10 most statistically significant annotations are listed in Table **3**  Additional file 3supplementary_data.xls, 3406K  Click here for file
Genes (62): AKIP1, APMAP, BDNF, BLK, CALR3, CCDC183, CDH26, CENPQ, CHST3, CLC, CLSPN, COMMD5, COMMD8, CREM, CTSH, DDX11, DERL3, DKK4, DNAJB2, ECM2, ETS1, FERD3L, GLI4, GSK3A, HS3ST3B1, IL33, IL36R, ITPKB, JAM3, KCNH5, KCNT2, LRRC20, MEPE, MIP, MMRN2, MTDH, MYADM, MYRIP, OR4C6, PF4, PGK2, PHLDA1, PIGA, POLE4, POMT2, PSMA8, PTDSS2, PTTG2, RAB1A, RCSD1, RHOT2, RIDA, RTN4IP1, SDHAF4, SFPQ, SLC9D1, SNCA, SOCS2, TEX2, TFEC, TLE5, ZBTB2

Column: 1471-2164-14-110-S3.xls-Contextual_Gene_Set_Ref_Can-Unnamed_135
Caption: to immune systems, as the 10 most statistically significant annotations are listed in Table **3**  Additional file 3supplementary_data.xls, 3406K  Click here for file
Genes (60): ACY3, ADAMTS2, AHCYL1, AMACR, ANKRD23, AP4E1, C1QL1, CDK16, CDR2, DGKH, DUSP8, EIF4ENIF1, ERN2, FGFBP1, FOXD4L1, FYN, GH2, GJB2, GRK5, HMMR, HNF1A, HOXC6, IL1A, INKA1, ITFG2, KCNN4, KIAA0586, MED9, MTHFD1, NAALADL1, NIPBL, NKG7, OR11H6, OR2B11, OR4C16, OR7A5, PDK4, PLA2G4A, PLCXD3, PRKCB, PROM1, RBMS2, RTN4IP1, SCAMP3, SELENOT, SERBP1, SERPINA9, SIPA1L2, SMC6, SNAPIN, TCP1, TEC, THAP3, TIMM44, TPT1, TTLL2, UBR1, USP4, USP49, ZMIZ1

Column: 1471-2164-14-110-S3.xls-Contextual_Gene_Set_Ref_Can-Unnamed_136
Caption: to immune systems, as the 10 most statistically significant annotations are listed in Table **3**  Additional file 3supplementary_data.xls, 3406K  Click here for file
Genes (65): ABHD3, ACSL5, ALPI, BCO2, BMS1, BNIP2, CBX4, CCNB1IP1, CCNG2, CD200, DCANP1, DKK2, DPYSL5, DUSP21, DUX1, DYNLL1, EPOR, EXOSC3, FGF1, FUT9, G2E3, HGFAC, HMMR, HTR5A, IL13RA2, INKA1, IRX6, ITGA1, KCNA1, KCNA7, KCNJ1, KCNK17, KLK11, MCMBP, MRPL15, NDUFS5, NEFL, NOP9, NR1H4, OR2T5, PCNT, PLEKHA6, PODXL2, PRKCG, RASSF1, RHOC, RP1, RPUSD3, SH2D3C, SLBP, SLC25A27, SLC25A5, SLC37A2, SLC39A13, SMC6, SREBF2, SRSF9, STX6, TH, THAP3, THBS4, TLN2, TMEM184B, ZNF174, ZXDA

Column: 1471-2164-14-110-S3.xls-Contextual_Gene_Set_Ref_Can-Unnamed_137
Caption: to immune systems, as the 10 most statistically significant annotations are listed in Table **3**  Additional file 3supplementary_data.xls, 3406K  Click here for file
Genes (56): ATF6B, ATG4D, ATOH8, CA5A, CD1E, CHURC1, CTH, DNAJC4, DTWD1, DUSP22, DUX1, ESR2, EXOSC3, FAM9A, FBXO46, FBXO6, G3BP2, GIT2, H2AC6, HID1, HMX1, IRX2, LMX1A, LRRN2, LSM5, MAGED1, MELTF, MID2, MLKL, NPBWR1, NR3C2, OPTN, OR2T5, P4HTM, POU2F3, RAG1, RCAN1, RGS9, RPL28, SCCPDH, SIGLEC9, SIGMAR1, SKIC8, SLC13A5, SLC25A28, ST13, ST3GAL6, TFEC, TNFRSF6B, TNNI3K, TRAF3IP2, TUBG2, USP15, VCP, VPS13C, ZSCAN20

Column: 1471-2164-14-110-S3.xls-Contextual_Gene_Set_Ref_Can-Unnamed_138
Caption: to immune systems, as the 10 most statistically significant annotations are listed in Table **3**  Additional file 3supplementary_data.xls, 3406K  Click here for file
Genes (55): ALG10, ANKRD11, ARHGAP35, BCL10, BEX4, CCDC22, CEACAM7, CHAF1B, CHDH, CLCA2, CLTB, CRABP2, DMTN, DMXL1, DTWD1, EIF3G, EMID1, FBXO32, FOXA2, FTMT, GLS, GMPS, GPR132, HCRTR2, KITLG, LIN28A, LYZL6, MBP, ME1, NCF1, NR2E1, OR10H2, OR10W1, PDCD6, PDCL3, PGAM1, RETREG2, SAP130, SERGEF, SERPINF2, SHPK, SLC10A3, SLC1A7, SLC71A1, SVEP1, TBC1D4, TG, THBS1, TNFRSF11B, TNP1, U2AF2, UBE2L6, VPS13C, ZNF343, ZZZ3

Column: 1471-2164-14-110-S3.xls-Contextual_Gene_Set_Ref_Can-Unnamed_139
Caption: to immune systems, as the 10 most statistically significant annotations are listed in Table **3**  Additional file 3supplementary_data.xls, 3406K  Click here for file
Genes (56): ABCA1, ADAMTS7, ARMCX2, ASAP1, ATP6V0C, BCL7A, CALM1, CCS, CLDN12, CPNE8, CRIM1, DLX5, DRC9, FBXO11, IL16, KANK2, KIF15, LATS1, MAP3K4, MTDH, NAALAD2, NAB2, NIPSNAP3A, NLRP10, NUDT21, OASL, OMD, OR10K1, OTOA, PCMT1, PES1, PHOSPHO1, PLEKHA6, PSMA2, PTGER3, RAD50, REG4, RNF4, RSPH1, S100A11, SGCG, SIVA1, SLC35D2, SOD1, TAS2R20, TEX2, THAP8, TMX4, TREH, UBE2D4, URI1, USP11, USP3, XRN1, ZMYM1, ZNF175

Column: 1471-2164-14-110-S3.xls-Contextual_Gene_Set_Ref_Can-Unnamed_140
Caption: to immune systems, as the 10 most statistically significant annotations are listed in Table **3**  Additional file 3supplementary_data.xls, 3406K  Click here for file
Genes (61): AKAP5, ALMS1, ASB6, ASCL1, CAAP1, DAZAP2, DCLK1, DHX34, DPP9, EXOSC10, EXOSC8, FGF21, FTMT, GFPT2, GPALPP1, HAVCR2, HCRTR2, HOXD12, HPS1, IKBKE, IL17A, JMY, KDR, KLF1, LCN1, LEPR, MELTF, MRPL14, NCOA5, NDUFA6, NLRP6, NRF1, OR1L8, PARP16, PITX3, PKN1, PLA2G4D, PRSS50, PTDSS2, PXN, PZP, RGS12, RNF139, RPL12, SEC14L3, SFT2D1, SHANK2, SIGLEC10, SLC25A5, SMARCB1, TFEC, TLX2, UBAP2L, UBE2Q1, USP35, VAPB, WNK2, WNT2B, ZNF345, ZNF541, ZNF711

Column: 1471-2164-14-110-S3.xls-Contextual_Gene_Set_Ref_Can-Unnamed_141
Caption: to immune systems, as the 10 most statistically significant annotations are listed in Table **3**  Additional file 3supplementary_data.xls, 3406K  Click here for file
Genes (55): AMACR, ANKRD1, ATG4C, BAIAP2, BCKDHA, BSN, CA12, CACNB3, CACNG3, CDC42BPA, CDH10, CLDN12, CLDN8, COX11, CS, DAZL, DTYMK, EIF3A, EMP3, FASTK, GJE1, H2AC16, HNF4G, IFT27, ILF3, LILRB5, MAGEA10, MAGEA6, MRPL10, MTDH, NAP1L5, NGF, NHERF1, OR5AK2, OSBP2, PIK3CB, POC1B, RANBP9, RCOR1, RPL11, SCRN1, SHCBP1, SIGLEC5, SLAMF7, SMAD6, SNRPF, SSH2, TBCE, TCF19, TRAPPC2, TSNAX, UBE2E1, ZBTB25, ZDHHC7, ZNF304

Column: 1471-2164-14-110-S3.xls-Contextual_Gene_Set_Ref_Can-Unnamed_142
Caption: to immune systems, as the 10 most statistically significant annotations are listed in Table **3**  Additional file 3supplementary_data.xls, 3406K  Click here for file
Genes (56): AP5M1, ARHGAP4, ATP5F1A, BDNF, CAPNS2, CCT8L2, CMTR1, CNPY2, CRIPTO, CRYM, CYP4Z1, DMD, DTYMK, FCRL3, FGF8, GHRL, GRK6, HADHA, HAUS3, HPCAL1, IFT25, IFT57, KARS1, KMO, KNTC1, MAN1A1, MAP2K5, MTG2, MUC19, MYO1B, MYO1E, NIBAN3, NUB1, OR4K15, PAQR4, PLCXD1, PLEKHJ1, RPL26, RUNX2, SCOC, SERPINB10, SERPINB11, SERTAD1, SLBP, SLC39A9, SLC41A1, SMR3A, SNRPB, SYP, TEAD1, TEAD3, TFDP1, TM2D3, UBE2N, USF2, ZP3

Column: 1471-2164-14-110-S3.xls-Contextual_Gene_Set_Ref_Can-Unnamed_143
Caption: to immune systems, as the 10 most statistically significant annotations are listed in Table **3**  Additional file 3supplementary_data.xls, 3406K  Click here for file
Genes (55): ABHD10, ADAM2, AGO2, ALPL, AP5M1, ARX, BARD1, BCL7A, BORCS5, BRI3, CENPQ, GABRA4, GABRB3, GLS, GLT6D1, HNRNPL, IFNL2, KLHL1, KRT4, LEAP2, MRPL20, NAPB, NIPA1, NOD1, NRF1, OSBPL3, PES1, PLEKHA1, PNMA1, PRKD2, PRKRIP1, PTTG2, RELCH, RER1, RIPK1, RNF135, RPS27L, RUSC1, SEMA3D, SLC22A15, SLC23A2, SLC46A2, SOX3, SSBP1, SSTR2, TCIRG1, THBD, TREX2, TRIM2, TRIM37, TRUB2, USP32, VPS11, ZEB2, ZRANB2

Column: 1471-2164-14-110-S3.xls-Contextual_Gene_Set_Ref_Can-Unnamed_144
Caption: to immune systems, as the 10 most statistically significant annotations are listed in Table **3**  Additional file 3supplementary_data.xls, 3406K  Click here for file
Genes (59): ADGRB1, ADRA1B, AHCTF1, ASCL1, ASIC4, BAD, CARTPT, CEBPA, CIPC, CLEC7A, CNOT8, DSP, EDARADD, EFHC2, EMD, ENPP5, FAM162B, GBGT1, GPRASP2, HNF1B, HSF1, IQCE, KCNH7, KCNN1, LAMP1, MAGED1, MBD6, MMP16, MT1F, N4BP2, NCF4, NUCLEOLIN, OR2A2, PDCD1, PDCD2, RALBP1, RAPH1, RCN2, RELN, RNF170, RNF6, SELP, SEMA5B, SFRP5, SLC25A22, SLC36A2, SPPL2B, SRSF5, TAS2R13, TAS2R39, TBC1D8, TNFSF13, TRAF7, UBE2D1, UGGT1, VBP1, ZNF492, ZNF573, ZNF576

Column: 1471-2164-14-110-S3.xls-Contextual_Gene_Set_Ref_Can-Unnamed_145
Caption: to immune systems, as the 10 most statistically significant annotations are listed in Table **3**  Additional file 3supplementary_data.xls, 3406K  Click here for file
Genes (54): ARID1B, ATP6V1E1, BCAR3, CAAP1, CD4, CENPQ, COL4A3, CPXM1, DNAJC19, ECM1, ETV4, FAM50B, FZD5, G2E3, GATA5, GPHA2, ITGB1BP2, KCNT2, KLHL25, KRT2, KRTCAP3, LAPTM4A, MAK16, MCUR1, MMP25, MOGAT2, MPZL1, MREG, NFIX, NOP10, NOTCH3, OR52N4, PAK1IP1, PARP11, PDCL3, PRKCA, PSKH1, PTCD1, RAB17, RBM27, REEP1, ROPN1L, RPS3, SALL3, SFTPA1, SPTLC3, STRAP, STX5, TMEM40, TTC8, VILL, YLPM1, ZMYM4, ZNF586

Column: 1471-2164-14-110-S3.xls-Contextual_Gene_Set_Ref_Can-Unnamed_146
Caption: to immune systems, as the 10 most statistically significant annotations are listed in Table **3**  Additional file 3supplementary_data.xls, 3406K  Click here for file
Genes (59): AGXT2, APOL2, ARPC3, BUB3, CCNJ, CD99, CDC42, CFAP44, CHAT, CLDN19, CYP11B2, DCUN1D1, DHX16, EFNB3, EIF5, ETS1, FAM217B, FTH1, GALR1, HOXD3, IFNE, INHBE, ITPRIP, KCNQ1, KLHL1, KLHL25, LIG1, MEPE, MUC19, MYBL1, NDRG4, NOC3L, OR4K13, PAK1IP1, PARG, PEMT, PLEKHA1, PLEKHA4, PLIN1, PLSCR4, PRPSAP2, RHOF, RNF6, SEMG1, SERPIND1, SETD4, SLC1A4, SRPX, SSTR2, STK17B, STX11, THRA, TLX1, TUB, UCMA, UTP6, VPS4B, ZDHHC15, ZNF395

Column: 1471-2164-14-110-S3.xls-Contextual_Gene_Set_Ref_Can-Unnamed_147
Caption: to immune systems, as the 10 most statistically significant annotations are listed in Table **3**  Additional file 3supplementary_data.xls, 3406K  Click here for file
Genes (57): ABCA2, ACSM2B, ADAM18, CADPS, CASKIN2, CAV2, CDC37L1, CYFIP1, DEFB105A, DMRTB1, DOP1A, DTWD1, EFCAB11, EIF4B, ELOVL2, FZD4, GOLT1A, HCFC1R1, HNRNPA2B1, ITPRID2, JAK1, KCNA5, LIMA1, MAPRE1, MARK3, MBD6, MEF2C, MRPL42, MYBL1, MYL6B, NRG3, OAF, OPRM1, OTOS, PDZD8, PKD2, PLEKHA8, POLH, POLR2G, PRXL2A, RAC1, RASAL1, RTN4IP1, SLC13A5, SLC14A1, SLCO2A1, SOX21, SPDEF, SPEF1, TENT5C, UBAP1, UCP3, VPS16, VPS33B, YAF2, ZNF3, ZXDA

Column: 1471-2164-14-110-S3.xls-Contextual_Gene_Set_Ref_Can-Unnamed_148
Caption: to immune systems, as the 10 most statistically significant annotations are listed in Table **3**  Additional file 3supplementary_data.xls, 3406K  Click here for file
Genes (53): ABCF2, ACAA2, AHNAK, ALPI, APH1B, ASB9, ASMT, BCL7A, C20orf141, CNTROB, CSF1, DEF6, DEFB118, DHDDS, DNALI1, DSE, DYNC1I1, EP400, FANCF, FOSL2, GGTLC2, GHDC, GNG3, HACD2, HR, HSPA6, IL1RAPL1, KCNC2, KNTC1, KRT26, LSM4, MAP3K15, MR1, MTDH, NOTCH4, NOVA2, NR2E1, OR5D13, PACRG, PCDH11Y, PIGT, PPFIA1, PPP6R2, RASAL2, RFPL2, RGL1, SEC24D, SERPIND1, SOX21, TMC3, UCN3, ZDHHC13, ZFYVE9

Column: 1471-2164-14-110-S3.xls-Contextual_Gene_Set_Ref_Can-Unnamed_149
Caption: to immune systems, as the 10 most statistically significant annotations are listed in Table **3**  Additional file 3supplementary_data.xls, 3406K  Click here for file
Genes (53): ANO6, ASCL1, ATOH1, BANP, CAPN5, CCBE1, CHKA, COX5A, DCPH1, DISP1, DTWD1, EBPL, EGLN3, ENTPD6, HNRNPA0, HPS3, IL11RA, ITGAX, KCNQ1, LAMTOR3, LARP4B, LRRN2, MAGED1, MAP2K1, MAP3K15, MPRIP, MRPL42, NEK9, NFYA, NKD1, NOP56, PMS1, PNRC2, RACK1, RFPL3, RGS9, SCO1, SLC10A3, SLC6A11, SMCO4, SOX9, ST6GALNAC3, TBX4, TCF7, TMEM14B, TNFRSF6B, TRMT10A, TRPM4, TUBA1C, VNN1, ZFR, ZFYVE9, ZNF222
